Paper: PMC2838864 (part 3 of 4)
Source: Rummagene, which extracts columns of genes from supplementary tables. Genes are given as human symbols even where the study used another organism, and not in the table's order.

Column: 1471-2105-11-108-S2.TXT--Unnamed_1
Caption: of a probeset equals its expression relative to other probesets targeting the same gene [**2**]  Additional file 2Tab delimited SplicerAV output of SRC vs. GFP over-expression  Click here for file
Genes (1934): LARP1, CSDE1, FXYD3, MBD1, XPO7, MR1, TASOR, SKAP2, OAZ2, FGD2, MED12, ZNF419, SMIM7, DNAJC10, STC2, EPN1, NFIX, CDC42EP3, UBE2L3, SENP6, ITGB5, STIM2, TRA2A, CD74, RAB43, AKAP12, MRPS18B, MESP1, MED28, MCAM, UBTF, RAP1A, KCTD13, MGAT4B, WEE1, SCARB2, IDI1, HSP90AA1, CTDSPL, TOR1A, PABPN1, BTF3, SND1, GNAI3, AMFR, OTUD7B, LEPROTL1, NFIB, PCMT1, TXNIP, MED13L, RAB2A, PER1, PAFAH1B1, GID8, SLC29A1, TAOK2, WDFY3, MAPK1, PAK4, PXDN, STK11, HGH1, SERBP1, BSDC1, SPEN, MCC, AKAP13, CASP1, SLC2A4RG, ANTXR1, DVL3, NET1, DCAF7, ALDOA, EZR, HNRNPUL2, SLC20A2, SLC25A28, HADH, TRIO, PPIF, RBBP6, CYB5A, CTTN, LIMK2, TBXA2R, UBA2, DAZAP1, LANCL1, FBXW2, MAPK1IP1L, ZBTB7B, TSEN54, CHI3L1, AKR1C1, MRPL51, OTUB1, NAA38, VPS35, MYDGF, GATAD1, ARHGAP5, ABI1, SLC11A2, SAFB2, PAWR, SUGP2, CYB561, RBM10, LRRK1, ITGB1, DCBLD1, IDH1, U2SURP, PPFIA1, COL7A1, MXRA7, HNRNPC, ERO1A, NCK1, RBM25, NTRK3, HSP90B1, MKNK2, FASTK, UBR2, METAP2, CD2BP2, NAP1L1, ECE1, PARD3, DCAKD, DAXX, APP, SPOCK2, MTA1, CD109, DYNLRB1, SETD5, ZC3H15, SORT1, SHB, BCAM, MAP3K7, STK4, ERLIN2, HNRNPA2B1, GADD45B, GPBP1L1, PPP6C, MYOF, MAP2K2, CNPY2, RAB11FIP3, PSMD10, MGST1, PCYT1A, GNG12, TBX19, SRSF2, RRP1B, PPP1CB, SGSM3, YTHDF2, PPP1R15A, HIPK2, CAPRIN1, SNRNP27, EZH1, CHD4, ADH5, ANKRD11, DLG1, CDC16, RUFY3, PPM1F, MAP3K20, HNRNPL, DSC2, PTEN, FAM3A, PSME4, PCGF1, DNAJA3, FKBP5, MED19, FBLIM1, TMED7, YWHAQ, LDLRAD4, SEC23B, PYCR2, PCBP2, STAT6, SH3D19, NDFIP1, ARTN, CDKN3, SERPINE1, MIMS2, EMC8, ROCK2, MALSU1, SRCAP, SLC41A3, PNISR, SPARC, SUPT20H, CCNY, ANXA1, SMARCC1, BTG1, POLR2E, ANP32B, OPTN, FNDC3B, MTMR1, SRSF3, MEF2D, COL1A1, CCDC92, GLS, POGLUT1, DESI2, SEL1L, OS9, ZBTB4, NF1, PDP1, GRPEL1, WLS, ZNRF1, KRT10, PROM2, CDK16, SIRPA, UBE2N, RANBP2, SFSWAP, TNFRSF10B, SIGMAR1, SEC11A, ZBTB38, STIP1, SDC2, POLR1D, SRGAP3, NPAS2, NADK, NUS1, MED25, EXOC6B, TRIOBP, REXO2, CARD10, FRYL, STAT3, TRAPPC3, LUC7L2, TGOLN2, DCTN5, SNRNP70, CELF1, PDXK, SRP72, MEAK7, PRKRIP1, AP1M1, CCND2, OGFR, F11R, GRHPR, BTF3L4, ICAM1, PKD1, KMT2C, MRTFA, PLEKHA5, OSBPL10, SERPINA1, TRAPPC12, ASAH1, SP1, AASDH, PDLIM5, RPS6KA2, ESRP1, GOLGB1, LRPPRC, HDAC6, CD47, WHR1, PDPK1, TAOK3, BICD1, FGFR2, TGFB2, HNRNPR, RPL22, ZC3H7B, IRS2, GNB1, MACROH2A1, SNX5, ATP2B1, CDK10, APOE, SEC22C, CORO1C, CNOT7, QKI, APTX, PERP, AXL, BABAM2, SAT1, GALNT1, ZNF444, CHD7, RPL28, APH1A, IDE, WDTC1, SLC5A3, SNX24, MCF2L, ZFP36L2, DAB2, IFT43, B4GALT7, G3BP1, PGS1, PRPF40A, KLF10, TMEM87A, PLPPR2, NFE2L1, DDX42, PRKDC, PDLIM4, PKP4, TREX1, ECHDC1, PGLS, INTS15, PGRMC1, RASEF, CBFA2T2, OGT, PTP4A1, TAF15, WTAP, EEF2, EFCAB14, PLA2G6, GNAQ, FBXO42, ECHDC2, FBXO31, FEZ2, WIPI2, NONO, ATP13A3, GOLGA7, HLA-F, EMC1, YTHDC1, STARD10, RBM5, RARA, DKC1, PBX1, MAX, METRN, MYO6, DDX17, CABIN1, TNFAIP3, LNPEP, TAF1D, LZTS2, ARF4, XRCC5, TMEM204, FBLN1, KIAA0319L, ABCE1, CD99, UQCRB, HSPA13, MACF1, VEGFA, SLC39A13, DIAPH1, SEMA6A, PLAUR, FAR1, ETV6, RGS12, ZKSCAN1, WIPF2, YY1, USP33, GTPBP1, VAMP2, TIMP2, KAT6A, POFUT2, HSPD1, ANKRD28, PEX16, PTK2, ANXA2, PRSS12, GPR153, SEC62, AKR1C2, FNTA, RTN4, EPHA4, RNF13, FLNB, ZNF598, B2M, C1RL, KRT17, SRPRB, RAB6A, GALNT10, SLC35C1, EXT2, SAR1B, DMWD, UBE2D2, JMJD1C, YIPF5, JARID2, CORO1B, SRSF1, RBM39, ZNF133, ESYT2, HADHA, NIPAL3, SUPT6H, TBCB, UBAP2L, ZCWPW1, DCTD, HMOX2, SOWAHC, NETO2, TACC1, ILF3, RAN, PPIG, MTHFD1L, DNAJC1, SHMT2, HAPSTR1, DBF4B, LPCAT2, FLNA, CNIH4, EIF5, CXCL14, GAPVD1, CD46, YIPF6, RASSF7, SUGT1, PKP3, ADAM15, BRD4, SET, CD58, MARK3, EXOSC7, NDUFB8, CNTROB, DUSP22, PRMT2, MAPK8IP3, P4HB, IL13RA1, ACTN4, MORF4L1, ELOVL1, CAMKK2, MAGI1, SH3BGRL, PARG, EIF2S2, EHD2, SPTLC2, TFAP2A, UBE2Z, ZNF655, ESRRA, NEO1, PDLIM7, CCNL1, GPSM3, REEP5, ANK3, CSNK2A1, GTF3C4, SYPL1, CCDC93, LIMA1, ACAP2, CYBRD1, RPN2, CDH1, YAP1, SMAD2, PI4KB, ATP6V1D, PLA2G4B, RAE1, H2AX, ANKRD10, PARVA, BAG1, SON, ANKIB1, BNIP3L, GSPT1, DST, NFATC2IP, TFRC, PLPP5, PRRC2C, MPRIP, WNK1, AK8, QSER1, EPM2AIP1, MRPL41, BHLHE40, KDM5B, RALBP1, ANKLE2, PDGFC, MIER2, LSM14A, SNU13, TRIM33, SSH3, UGCG, SNX3, UBALD2, CAMTA1, SYNE2, PEA15, SERINC3, HNRNPUL1, RSRP1, SH3KBP1, YPEL5, DSG2, GOLT1B, SAR1A, TMEM50A, TPGS2, CNPPD1, KIDINS220, CXCL8, HNRNPA0, LATS2, RAB5A, SPG7, CAPN15, HIP1R, ANGEL1, HSD17B14, AHCYL1, ZMYM4, NCOA5, ESD, PPP1R12A, IFI16, TCOF1, LAMA1, HACD3, RICTOR, KIAA1217, DNAJB1, CPSF1, KDELR1, SCAMP2, BCAP29, C1orf116, GALNT2, SLC66A1, CD44, KPNA3, TAF2, MAPKAPK2, GFPT1, STOML1, KLK7, GLUL, TMX1, PPP4R3B, THSD4, VAV2, GNA12, SMDT1, EIF3B, UBA6, AKTIP, GANAB, KRCC1, MAST4, MRM2, RBCK1, RRBP1, ACTR1B, TBC1D2B, RNPS1, ARAP1, SEC63, HNRNPD, CMTM6, EPC1, GDPD5, EIF5A, SCAMP1, KLF6, PLXNA3, BACE2, PITPNA, C6orf89, SLC43A3, COL6A2, CC2D1A, SRSF4, PRPF31, FUT6, VPS13B, HSP90AB1, ST14, DNAAF9, USB1, RARG, CSRNP2, TMC6, SCD5, MLEC, P4HA2, RAB14, CLU, NRG1, BAIAP2L1, SDAD1, FERMT1, ATP11B, BMPR2, RNF114, AJUBA, PLEKHG5, SF3A1, MIEF1, SAMD4B, MVK, SCAND1, ATP5PD, EPPK1, IDH3B, OBP2A, CD59, SDK2, RDH13, PEBP1, ITGB4, ZDHHC5, ERLEC1, GTF3C2, KCTD15, PARP10, TUSC2, TNFRSF25, CALD1, MORC2, WDR59, TRIM25, KCTD10, STX12, CD24, BTG2, AHNAK2, DR1, TENT2, JAG1, FNBP4, SGSM2, UBE2G2, TXN2, GABBR1, ACTR2, GIGYF2, SPG11, ATG13, MMP28, SMAD5, TCF7L2, EXOSC4, MYO9B, TKT, GSN, RAD1, SMARCA4, STK36, SBNO2, PAM, PICALM, AK2, DHCR7, SLC1A4, NADSYN1, TMEM222, N4BP2L2, HACD2, TCF3, PDHA1, DLL1, IGF2BP2, GPATCH8, COBLL1, OGA, MAPKAP1, PCDH1, SLC39A6, LMNA, PPP2R2A, MYO5A, RNASET2, PSMB4, CDK5RAP2, LOXL2, S100A10, KPNA4, CDC42BPA, CDV3, CYB5R3, SMARCB1, GAS6, DXO, MDM4, KLK4, NOP56, DAAM1, LDB1, NUCB1, WDR74, NR3C1, MKS1, CDYL, INTS11, KMT2A, CTDSP2, IQGAP1, GDE1, SNX22, PHYKPL, DOCK5, DNM1L, CAPZB, PHF20L1, PLCD3, ZFP90, PC, SDF4, KLHDC3, B3GNT2, ACSL3, FBXO9, BMP1, PDIA3, RBM17, RETREG2, CDK3, TMEM167A, TMEM87B, CARS1, SIRT6, MKNK1, FKBP15, SSR3, CTNNA1, NOLC1, DDX3X, NBL1, BCAR3, PBXIP1, RANGAP1, OTUB2, RFX5, FST, UQCRC2, NEDD4L, SLC30A7, MYL6, HSPA5, GYG1, RAP1GDS1, SF3B1, PIGL, NDUFB10, TMEM132A, PNPLA8, TMEM127, ABCC3, IFRD1, ADNP, IQCB1, ARL6IP5, TMEM245, SLC4A7, KMT5A, SRC, PTGR1, SULF2, ERLIN1, PPP2R5B, LUC7L, SH3GLB2, JTB, ETS2, TM2D3, CLPTM1, TES, TSPAN31, OSBPL3, COL8A2, PLXNB1, YWHAB, ALDH3B1, CFLAR, POU2F2, POLR1C, NABP1, ZNF146, NUTM1, FLYWCH1, DBI, HYCC1, AXIN1, HNRNPA3, ANXA7, TARDBP, BBX, DERL1, ATP5MC3, CHMP6, JRK, PTGDS, ARID4B, TMEM41B, CMIP, FLRT2, HLA-G, MBTPS1, NR2F6, DYNC1LI2, DIMT1, DNAJB12, MBNL1, TNPO2, ADAMTS5, CDH11, ANAPC4, CLN3, AHNAK, XIAP, EPHB3, SH3TC1, AZGP1, PSME3IP1, FXR1, CALM1, CD55, PLEC, IGFBP3, PAPOLG, RIOK3, CMTM4, PHLDA1, CDC42EP4, SEMA6B, MICALL1, RPRD1A, HNRNPM, SEC31A, EXT1, TPP1, RAB27A, VPS37C, CDH4, RUBCN, EIF4EBP2, CRTAP, FOSL2, CLDN1, PAPOLA, HACL2, CKAP5, ITGB7, BNC1, U2AF1, RALA, PWP1, BTN2A1, WAC, HR, FBXO21, MTMR11, BAG6, ASXL1, SOX9, ING4, ADNP2, SLC12A2, SMARCE1, TEX261, MAML2, RPAP2, GORASP2, RAD21, ADD1, PDCD5, LAMC2, KLC1, MTX3, LTBP4, SH3RF2, STK24, NFAT5, GPM6B, ATP2B4, CD6, CANT1, SEMA3F, ITPK1, GATAD2A, TRIM44, DGCR8, TIMP3, WDR41, ATN1, MID1, SERPINB13, FSCN1, NACA, FOXP1, SLC6A17, RPL17, NDRG1, ARFGEF1, C11orf24, IL1B, KPNB1, DNAJC16, GRK2, SH3PXD2A, MYCBP2, IGF1R, CEBPG, PAXBP1, SNRPB, IVNS1ABP, MAN2A1, SRRM1, ERBIN, SLC2A9, CGGBP1, AP2A2, PLXNA1, CRIM1, IWS1, ARHGEF7, FKBP8, ZBTB7A, KHDRBS1, ARIH1, PTGFRN, SUFU, RPL4, GABARAPL1, AGGF1, GDI2, GALE, TOM1L2, SAMD14, SLC25A35, SBF1, FBRS, COL5A2, ZRANB1, MTO1, LPIN1, NMD3, PLOD2, PRSS23, KANK1, TIA1, UBE2G1, ARID1A, GSK3A, JPT2, JAK1, CTNNB1, SGCB, ATP5IF1, PPME1, ASAP3, NKIRAS2, MESD, RELA, FARP1, SH2B1, CDK6, BCL2L11, PKM, LMF2, SESN2, RASAL2, CACFD1, MBD4, NIBAN2, ELAVL1, COQ9, TTC17, SLC7A8, NOTCH1, NPRL3, BIN3, TINF2, DBNDD2, RBFOX2, SCNN1A, ACP1, GLUD1, CLIC4, LAMTOR5, H3-3B, TMX4, GOPC, G3BP2, TMEM37, EPHB4, ABCC1, CEP164, TNFRSF21, USP36, GPATCH4, SSR1, LGI4, CYGB, KIF5B, ESPN, ZNF451, ZFAND3, C11orf58, FAS, SPTAN1, CCNG2, ARPC2, ELL2, PRKD2, HIVEP3, PLAU, RRM1, LTBP2, CDC50A, ATRN, GPR107, TAGLN, RNF123, TNK1, FTSJ1, AP2B1, ALS2CL, CYP2A6, UFL1, RALY, NLGN2, RAB10, CDK12, ABI2, EDF1, RUVBL2, DICER1, SFN, CKAP4, WFS1, SNAPC4, EML3, MFF, DCBLD2, CAMSAP2, IPO5, COPS7B, MPZL2, SIPA1L1, ZBTB17, UBE2D3, PIK3R2, TTC3, NSFL1C, AP1M2, ARFGAP1, RO60, UGGT1, STAU1, ANKFY1, GTF3C1, PITPNB, ACAA2, LAMP1, SQLE, E2F4, RTF2, MFAP5, PPP3CA, RCN2, EWSR1, ITGB8, CELF3, CMTM3, BPTF, KCTD12, CAV2, HNRNPDL, FAM222B, PRKAB2, GIT1, EIF2B4, ADSL, KCNIP3, RPUSD3, ZMYM6, HOMER3, ZNF410, MET, GOLGA4, CTIF, CPD, CLIP1, TCP11L1, MLXIP, SSBP2, SULT1A1, HLA-C, SLC35F6, CAP1, RTEL1, CSNK1E, PLK3, ARPC4, PSAT1, ST13, NEMF, PRKAR1A, PTBP1, AAK1, UVSSA, EMP2, SCUBE3, ARHGEF1, GPC1, PMEPA1, CUL3, GET4, STAT5B, DSC3, CYP51A1, RUNX1, COX5B, RHBDD2, KHSRP, ARF1, RPL13A, SLC7A11, FXYD5, MDGA1, WWC3, TMEM230, CALM2, PACS1, PGAP6, CAT, NUDC, NT5E, MPHOSPH8, WDR33, TRAPPC2L, ATAD3A, TMED9, RANBP3, BCLAF1, EP400, FGFR1, GTF2F1, AIG1, KDM2A, POLR2J2, FOXO3, APLP2, KIRREL1, CLINT1, BUB3, TMEM259, GSTO1, PPTC7, CCDC8, ADAMTS1, SFRP1, MUC1, FAF2, LRRFIP1, NLRP1, G6PC3, UNC93B1, ITGAV, TBC1D5, GGA1, SELENOW, NELFCD, PBRM1, CDS2, SLC25A29, ZNF83, TRIM8, HSPA9, ARL4C, VPS13D, DCTN1, SLC16A1, WWOX, MTF1, CDCP1, SPINT1, ARF3, MTUS1, OCIAD1, ADGRG1, SMARCD1, NUFIP2, SS18, C1QBP, TMEM234, MYO1C, SOX4, MARCKS, HNRNPH3, DBN1, MAPKAPK3, SCARB1, HTATIP2, PTGS1, ZFR, ATOSB, MYADM, TMEM9, OSBP, YWHAZ, WIZ, MED23, PUM1, LARP4, FARSA, HNRNPH1, SEC61A1, ADAM9, ACTN1, LSP1, RBPMS, MTMR3, EIF4G1, DAZAP2, TMEM165, LRRC43, AP2S1, LSM4, LUC7L3, B4GALT1, RABGGTB, SAE1, ICMT, PQBP1, MIB1, GGNBP2, IRF5, INKA2, WASHC4, TCTN3, SPPL2B, ATP2A2, SERTAD2, SLC35H1, GOLGA3, LTBP1, TMCO1, HMGCR, BCL2L13, HRH3, EMP1, ATXN7, DYNC1H1, TP63, ERRFI1, COPS8, NFIA, PAIP2, PTCRA, DPP9, TP53, ATP6V0C, SPTBN4, USP7, EIF5B, PDCD6, COL4A2, SLC35E1, TMEM39A, CTSB, IHH, URI1, CXADR, RBMS3, HMG20B, TGFBR1, EGFR, ITGB6, DGCR2, TMPRSS2, ACLY, ABCA1, PIGQ, UPF3A, PRDM2, MTDH, CNOT6, CA12, ZBTB44, ABHD11, C6orf62, PCNP, CEP350, ACTR1A, MAP4, N4BP1, KPNA1, ENAH, ZBTB47, FLRT3, TNS4, ATP6AP2, FZR1, KIF1B, POLR2C, PIP5K1A, ETF1, SLC44A2, TNK2, PPP1R10, GM2A, TNFRSF1A, SVEP1, CHFR, CLCN3, ZC3H13, SFPQ, RAC1, RAB34, SLC25A37, LAMP2, AIF1, SCRN2, USP4, DAPP1, PON2, PSMD1, DENR, HDGFL3, MICAL3, SURF4, CTSC, EPAS1, KDM6B, TMEM129, CTNND1, AQP3, SLC15A4, ACTR3, COPZ1, TMED2, GPAA1, XDH, ADARB1, MYO1B, NFKBIZ, SH3GLB1, NOL6, TM4SF1, PALLD, TAX1BP1, ACTG1, WSB1, SYNCRIP, PHF23, SLC6A8, AGPAT2, SIVA1, PYM1, SKIC8, ENDOD1, DNAJB6, PXK, PLEKHA1, SDC1, FBXO7, IGL, FZD7, CSNK1A1, HTT, SYDE1, TSPAN14, MAN1B1, STAU2, HPX, TM7SF3, TEAD2, PFDN5, LRP1, ZNF281, FAM120A, SFT2D1, IL6ST, CCT2, STYXL1, UFM1, KLF5, WWC1, TRPS1, TNPO1, ZCCHC17, ZFP36L1, LTAP1, MYO1E, PNMA3, SLC39A3, ESYT1, TEX264, FADS1, PRR14, HEG1, STX16, IP6K2, CYFIP1, UBE2R2, FSTL3, LARS1, CBX4, PPDPF, PSMB2, TOP1, NIPBL, TTLL12, RPS16, BEST1, SEMA3C, CHD1L, GSS, MGAT2, PRRC2A, AP1G1, PIGO, NFIC, BIRC6, GRB10, RNF213, COL6A1, CCT6A, NIPAL2, RAD23B, RARRES1, IGFBP4, DSG3, TMEM107, CTBP1, GSTM1, MPZL1, SPEG, TRAPPC9, DDR1, OGFOD1, GLT8D2, VOPP1, SHC1, ESRP2, RTKN, MTHFR, NQO1, NCOA1, TOX4, SF3A2, XPNPEP1, SRSF5, PELI1, CD164, ARHGAP35, CISH, RAI1, CDS1, KLF16, F2RL1, ABCG1, DDAH2, GART, RHOA, NCOR1, NAV1, GNS, INO80, ADD3, CBX6, ALKBH5, GNAO1, TRABD, UBXN4, IPO7, UXS1, PSMA1, RYK, TRIR, AKAP1, TSEN15, PARP6, FAM162A, TAX1BP3, CCN1, ADAP1, HM13, COX4I1, MAU2, GLYR1, KDM3B, MZF1, TM9SF1, ARVCF, TMED5, SFTPC, HMGXB4, SREBF2, VCAN, CTBP2, TTLL4, ZNF93, CXXC1, MRPS22, ATP2C1, NOP53, KLHL9, SCUBE1, TMEM168, CASR, ZRSR2, SRRM2, GRN, TBC1D9B, MAP3K4, BRD1, SLC22A23, CLIP4, CLN6, GRK6, PDCD4, XPO6, SLC39A14, LRRFIP2, CIZ1, CIRBP, PPP6R3, CCDC80, ATG4B, EML2, PARP2, ARHGDIA, MRPL9, TM2D1, ZBTB43, SLC52A2, MAN2C1, CDKN2A, VPS13A, ACIN1, ANXA4, ABLIM1, POLDIP2, ZNF106, RNF126, SMTN, WDR48, PRKAR2A, TMEM161A, PDE1C, RNF19B, SLC25A36, MED16, VDAC1, RSPRY1, SETX, EPRS1, ABHD16A, YME1L1, TRAK1, KLF7, TOP2A, FEM1B, NDFIP2, ATP6V0E1, TMTC3, ARHGEF2, IKBKG, GSE1, TPM1, MRPL30, MBNL2, CHURC1, KCNJ5, MCCC1, ICOSLG, ADCY9, RHPN1, DHX15, SPOP, LAD1, MLLT6, LUZP1, IRF6, DHX36, SIN3B, LRRC8A, RER1, ASAP1, GAK, FADS3, CLCA2, KDELR3, CBS, ERMP1, ULBP2, MED8, FAHD2A, PDIA4, HFE, SLC25A11, CBL, GNAS, COL27A1, COL4A1, DDOST, SAMD4A, TBC1D22A, TUBB, FUBP1, EFEMP1, ANAPC16, PHF20, SNX19, PTP4A2, OSMR, PHC2, SCAF11, TNIP2, MICAL2, B4GALT5, PBX2, ITGA6, RNF7, WDR77, SULT1A2, AGO2, FBXW7, RAB5C, CAST, ZZZ3, NRP2, RHBDD1, WWP2, PPP4R3A, STRADA, HNRNPU, HIGD1A, TJAP1, HEMK1, TOR3A, CALU, U2AF2, NAV2, ANKRD17, UBE2H, RTL10, BAZ1A, EI24, RC3H2, CCNI, AQP2, MYLK, COL4A6, COL12A1, SUB1, TLE1, YARS1, TNFRSF10A, YIF1B, PLXNA2, MAP1LC3B, MBP, ETS1, CFB, NCR2, PTGS2, CAVIN1, CXXC5, CCDC47, LAMC1, VAMP3, HLA-E, PURA, FYRD1, DUSP6, OTUD5, SLC33A1, EPS8L1, CFAP410, SHROOM1, TPCN2, GPR137, CYP2D6, ACSL1, SRRT, ZNF12, LYAR, SNCA, SLC44A1, NKTR, TNFSF10, PRKCSH, EIF1AX, PRNP, PNN, SSH1, NIPSNAP1, PRODH2, HSPH1, MAP2K7, HBEGF, BICD2, PSEN1, PPIC, MKI67, NR4A1, EIF4A1, SRSF8, LARP4B, TNRC6A, LTBP3, CEP170, SNRPA1, IGSF3, KRTAP4-7, PRICKLE4, SNX6, AFF1, TRAM1, CSNK1G3, TMBIM4, MAP7, CLTB, THBS1, RIMKLB, WDR1, KIAA2013, GRB2, TOMM70, LDLR, AGTRAP, TRIM29, TIMM10B, RAB18, GFUS, LIMS1, WDR45, TAP2, CLYBL, SAV1, NNMT, UTP4, MMP25, MELTF, SRD5A1, CLCF1, ZNF638, TPD52L1, TRPM7, NOTCH2, LRCH4, TSPAN3, CALR, RHOD, NCOR2, GOLGA2, DMPK, CREB3L2, AGRN, RAB4B, SLC9D1, THOC2, COPB1, CYP1B1, CSNK1G2, PRPF38B, HAX1, CHTOP, ARL8B, TUSC3, RRAGC, RABGAP1, MCL1, NPEPPS, CMPK1, USP31, AFF4, UBAP2, FLOT1, TRA2B, SRPK2, PDCD6IP, SLC35D1, TMBIM6, LMAN1, FBXL18, IGF2R, RUFY1, ATP5F1C, F2R, HMGN4, DYNC2I2, KDM4B, R3HDM4, CRK, MARK4, PTPRF, DEGS1, SREK1, EXD2, SLC7A1, GHITM, ALDH3A2, EFNB2, FN1, CSE1L, LAPTM4B, TMEM43, S100A11, BLVRA, ECPAS, NAP1L4, SEMA4C, EGR1, PHPT1, LYPLA1, CABP4, RBMX, DNAJB9, INHBA, KLHDC4, MAP1LC3A, INTS10, LRBA, SRPK1, SEC23A, TMEM41A, TPM4, USP21, DCAF8, LGALSL, MMP14, PIK3C2A, YWHAE, LAMB1, LURAP1L, VEZT, PREP, RHOT2, FAF1, ITM2B, SPTBN1, SNX27, CTSD, PI3, DDX21, RIPOR1, FRMD6, IDS, MAST2, AGAP3, MED13, ZNF664, PVR, JPT1, LITAF, CAMK2B, NOAZFP, TCEA1, HPS4, SGPP1, SLC23A2, HNRNPK, ALCAM, NXPH3, FRMD4B, ZMYND8, MYH14, NF2, DDX31, DARS1, MKKS, NUDCD3
